Paper: PMC9196312
Source: Rummagene, which extracts columns of genes from supplementary tables. Genes are given as human symbols even where the study used another organism, and not in the table's order.

Column: Table_6.xls-Sheet1-Gene_name
Caption: stimulus, positive regulation of immune response, and immune effector process ( Figure 4A ). **Supplementary Table S6**  Representative genes of Functional Enrichment analysis  Click here for additional data file
Genes (50): AIF1, CCL5, CCL8, CCR1, CCR5, CCRL2, CD163, CD274, CD80, CD86, CXCL11, DYNLT1, EIF3L, FAS, GBP5, GNLY, GZMA, HAVCR2, HLA-A, HSH2D, IFI35, IFIH1, IFITM2, IL15, IL15RA, IL18BP, ISG15, ISG20, KLHL6, KLRD1, LILRB1, LILRB2, LY96, MICB, MYD88, NLRC5, PIK3AP1, PTPRC, RIGI, SAMHD1, SLA, STAT1, STAT2, STING1, THEMIS2, TIMP1, TLR1, TLR3, TLR4, TLR8

Column: Table_8.xls-File3_lncRNA-miRNA_and_miRNA-mR-mRNA
Caption: of 18,598 lncRNA-miRNA-mRNA relation pairs were obtained, involving 52 miRNAs and 3,835 lncRNAs ( **Supplementary Table S8**)  The lncRNA-miRNA-mRNA relation pairs  Click here for additional data file
Genes (5): COG8, EVPL, GIMAP6, IFI6, INAVA
